Gene lists read by software from the paper's tables and supplementary files (Rummagene). Names were converted to human gene symbols, whatever the organism studied; row order is not kept.

Genes (11): CHODL, CNNM2, COL13A1, DCLRE1C, EVA1B, GRM8, IFNAR2, MAST4, PLEKHA5, PRKG1, TSPAN8
Column: 41598_2025_14577_MOESM1_ESM.docx-0-Gene; 41598_2025_14577_MOESM2_ESM.docx-0-Gene

Genes (14): ATXN7, BEND7, CYP17A1, MDM4, MTHFR, NR3C1, PRDM16, REEP3, SBF2, SLC19A3, TMEM51, UBAP2, UBE3C, WWOX
Column: 41598_2025_14577_MOESM1_ESM.docx-1-Gene; 41598_2025_14577_MOESM2_ESM.docx-1-Gene

Genes (23): CDKAL1, CLSTN2, CYP7B1, DCAF5, DHRS2, ELN, ERG, ESRP1, FGD5, FGF9, HDAC9, HLA-DQA1, KIAA2012, KLLN, LPIN2, MCM8, MORC4, MORF4L1, TACO1, TCF19, TSPOAP1, WNT7B, ZFHX3
Column: 41598_2025_14577_MOESM1_ESM.docx-2-Gene; 41598_2025_14577_MOESM2_ESM.docx-2-Gene

Paper: PMC12335437
